Gene lists read by software from the paper's tables and supplementary files (Rummagene). Names were converted to human gene symbols, whatever the organism studied; row order is not kept.

Genes (36): PRR12, PSMD4, RPL9, CREBBP, MED1, CIC, CEP85, TLE3, HNRNPUL1, TRAPPC1, CASP2, KRAS, DICER1, KMT2D, SLC7A1, CHPF2, TNRC6B, TRAPPC10, SENP1, CACNA2D3, ZFP36L2, ATXN2L, SHCBP1, DPF1, UBXN7, R3HDM2, MED13L, MAFB, EDF1, SON, NIPBL, ZNF770, TCP1, NFIC, HERC1, MATR3
Column: 41598_2022_Article_10662.nxml--Drug
Caption: context as its associated miRNA. 48 gene-cancer-drug combinations exceeded the FDR threshold, which involved 4**2**  Significant miRNA-cancer-drug combinations, and corresponding target genes that are also predictive of survival outcomsCarboplatinMED1SONTNRC6BPRR12DPF1SENP1CACNA2D3CICUBXN7NFICNIPBLEDF1HNRNPUL1TLE3TCP1TRAPPC1PSMD4KRASDICER1MED13LTRAPPC10RPL9ZNF770MATR3HERC1KMT2DATXN2LBevacizumabCREBBPSHCBP1MAFBSLC7A1CHPF2CEP85ZFP36L2R3HDM2PaclitaxelCASP2LeuprolideDocetaxel

Paper: PMC9042876
